Paper: PMC5520725
Source: Rummagene, which extracts columns of genes from supplementary tables. Genes are given as human symbols even where the study used another organism, and not in the table's order.

Column: cddis2017208a.nxml--mRNA
Caption: genes. The primer sequences and GenBank accession numbers used for qRT-PCR are summarized in **Table 1**  Primer sequences used in qRT-PCR experimentsCOL1A1COL2A1ACANSOX9RUNX2ENO2GDNFBDNFCNTF
Genes (9): BDNF RUNX2 CNTF GDNF ENO2 COL1A1 ACAN SOX9 COL2A1
